Paper: PMC8447708
Gene lists read by software from the paper's tables and supplementary files (Rummagene). Names were converted to human gene symbols, whatever the organism studied; row order is not kept.

Column: 10020_2021_Article_327.nxml--Gene
Caption: (‘idiopathic’) PD, genetic PD provides a model for studying disease onset and progression. Approximately 5–**1**  Simplified overview of some of the genes implicated in Parkinson’s diseasePARK1 and PARK 4PARK8–PARK2PARK6PARK7
Genes (5): SNCA PARK7 PINK1 LRRK2 GBA1
